Paper: PMC8184766
Source: Rummagene, which extracts columns of genes from supplementary tables. Genes are given as human symbols even where the study used another organism, and not in the table's order.

Column: 41467_2021_23355_MOESM3_ESM.xlsx-Top_200_DEGs_Overall-Gene
Caption: expressed genes associated with B cells versus other major canonical immune lineages (Supplementary Data **1**)  Supplementary Data 1
Genes (556): ABHD17A ABI3 ACTB ACTG1 ADA2 ADGRG1 ADISSP AFF3 AGTRAP AHNAK AIF1 AKR1C3 ALOX5AP ANAPC11 ANXA1 ANXA2 ANXA5 AOAH AP1S2 AP2S1 APLP2 APMAP APOBEC3G AQP3 ARAP1 ARHGAP24 ARHGDIA ARHGDIB ARL4A ARL4C ARPC1B ARPC2 ARPC5L ATOX1 ATP5F1E ATP5IF1 ATP5MC2 ATP5ME ATP5MF ATP5MJ ATP5MK ATP6V0B AURKAIP1 BANK1 BATF BID BIN2 BIRC3 BLK BLNK BLVRA BLVRB BRI3 BST2 BTG2 BTK C12orf75 C1orf162 C1orf21 CALHM6 CALM1 CAPG CAPZB CARD16 CARS1 CCDC167 CCL3 CCL4 CCL5 CCM2 CCR10 CCR7 CD14 CD160 CD19 CD1C CD2 CD22 CD244 CD247 CD27 CD300A CD37 CD3D CD3E CD3G CD4 CD40 CD40LG CD5 CD52 CD59 CD6 CD63 CD68 CD7 CD72 CD74 CD79A CD79B CD81 CD82 CD8A CD8B CD99 CDC25B CDKN1A CEBPB CEBPD CEP78 CFD CFLAR CFP CHCHD10 CHMP2A CHST12 CHST2 CIMAP1B CISD3 CLEC2B CLIC1 CLIC3 CLMB CLTA CMC1 CMTM7 CNPY3 COMT COPS9 CORO1A CORO1B COTL1 COX4I1 COX7B CPNE2 CPVL CRIP1 CRIP2 CST3 CST7 CTSA CTSB CTSC CTSD CTSH CTSS CTSW CTSZ CX3CR1 CXCR3 CXXC5 CYB561A3 CYBA CYRIB DBI DHRS4L2 DHRS7 DNAJC1 DOK2 DRAM2 DSTN DUSP2 DUSP23 DYNLL1 EAF2 EEF2 EFHD2 EHBP1L1 EIF3G EIF4EBP1 ELOB EMP3 EVL FANK1 FCER1G FCER2 FCGR2B FCGR3A FCGRT FCN1 FCRL1 FCRL6 FCRLA FES FGFBP2 FGR FHL3 FLNA FLT3LG FOS FOSB FOXP3 FTH1 FTL FUOM FUT7 GABARAP GAPDH GAPT GATA3 GBP2 GIMAP4 GIMAP5 GIMAP7 GLRX GMFG GNAI2 GNG2 GNG7 GNLY GNPTAB GPX1 GRINA GRK2 GRN GSN GSTK1 GSTO1 GSTP1 GZMA GZMB GZMH GZMK GZMM H1-4 H4C3 HCK HCST HHEX HIGD2A HLA-A HLA-DMA HLA-DMB HLA-DOB HLA-DPA1 HLA-DPB1 HLA-DQA1 HLA-DQA2 HLA-DQB1 HLA-DRA HLA-DRB1 HLA-DRB5 HMGB2 HOPX HOXB2 HSH2D HSPA8 HVCN1 ID1 ID2 IER2 IFI30 IFITM1 IFITM2 IFITM3 IFT57 IGFBP7 IGLL5 IGSF6 IL10RA IL2RA IL2RB IL32 IL4R IL7R IQGAP1 IQGAP2 IRF1 IRF8 ISG20 ITGB2 ITM2A JAK1 JAML JCHAIN JOSD2 JPT1 JUNB JUND KLF6 KLRB1 KLRC1 KLRD1 KLRF1 LAIR2 LAMTOR2 LAMTOR4 LAPTM5 LAT LAT2 LCK LCP1 LDHB LEF1 LGALS1 LGALS2 LGALS3 LGALS9 LMNA LSP1 LST1 LTB LY86 LYAR LYL1 LYZ MAL MAP3K8 MAPK1 MATK MBP MCL1 MEF2C MIB2 MIDN MNDA MPST MS4A1 MS4A6A MSN MSRB1 MT-ATP6 MT-ND1 MT-ND3 MT-ND5 MT2A MTDH MYL12A MYL6 MYO1F MYOM2 MZB1 NAA38 NAGK NAPRT NBEAL1 NCF1 NCF2 NCF4 NCR3 NDUFA1 NDUFA12 NDUFA13 NDUFA3 NDUFB1 NDUFB2 NDUFB7 NFKBIA NIBAN3 NICOL1 NINJ2 NKG7 NOSIP NPC2 NUDT16 NUP214 OAZ1 OSTF1 P2RX5 PABPC1 PBXIP1 PDIA3 PDLIM1 PER1 PFN1 PGD PGLS PI16 PIK3IP1 PIM2 PKIG PKM PLAAT3 PLAAT4 PLAC8 PLAUR PLCB2 PLEK PLEKHF1 PLEKHO1 PLPP5 PMAIP1 PNOC POLD4 POLE4 POLR2L POMP POU2AF1 POU2F2 PPIF PPP1CA PPP1R14A PPP1R18 PRDX1 PRELID1 PRF1 PRSS23 PSAP PSMA4 PSMA7 PSMB3 PTGDR PTGDS PTP4A2 PTPN4 PTPRC PYCARD PYHIN1 QRSL1 R3HDM4 RAB11FIP1 RAB24 RAB5IF RAC1 RALGPS2 RAP1B RBM39 REL RGCC RGS1 RGS10 RGS2 RHOC RHOG RIC3 RNASE6 RNASET2 RNF130 RNF181 RNF213 RNF214 RNH1 RPL36A RPL37 RPL37A RPL39 RPL4 RPL41 RPS11 RPS21 RPS29 RUNX3 S100A10 S100A11 S100A4 S100A6 S100A8 S100A9 S100B S1PR4 S1PR5 SAMD3 SARAF SAT1 SAT2 SCAND1 SCO2 SEC61B SEC61G SERF2 SERP1 SERPINA1 SH2D1B SH2D2A SH3BGRL3 SIGLEC7 SIT1 SKAP1 SLAMF7 SLC38A2 SMARCB1 SMCO4 SMIM14 SNX2 SNX3 SP110 SPI1 SPIB SPN SPOCK2 SPON2 SRGN STING1 STOM STX7 STXBP2 SUB1 SUSD3 SWAP70 SYNE2 SYNGR2 SYTL3 TALDO1 TBC1D10C TBX21 TBXAS1 TCF25 TCIRG1 TCL1A TECR TESC TGFB1 THEMIS2 TIGIT TIMM13 TIMP1 TKT TLE5 TLN1 TMA7 TMEM123 TMEM176A TMEM176B TMEM205 TMEM219 TMEM258 TMIGD2 TNFRSF1B TNFRSF4 TNFSF13B TPST2 TRADD TRAF3IP3 TRAPPC5 TRAT1 TSPAN13 TSPO TTC38 TTC39C TUBA4A TXK TYMP TYROBP UBB UBC UBE2F UBL5 UBXN11 UCP2 UQCR10 UQCRB UQCRQ VAMP8 VIM VPREB3 VSIR WARS1 WDR83OS XBP1 XCL1 XCL2 YBX3 YWHAH YWHAZ ZFP36L2 ZYX

Column: 41467_2021_23355_MOESM7_ESM.xlsx-Figure_3a-Unnamed_2
Genes (217): A2M ACE ADAM10 ADAM12 ADAM15 ADAM17 ADAM28 ADAM9 ADM AFDN ALOX5AP ANGPT2 ANXA1 APOD APOE APP AREG ARF1 B2M BST1 BTLA C1QA C1QB C3 CALM1 CALM2 CALM3 CALR CCL13 CCL17 CCL18 CCL19 CCL2 CCL20 CCL22 CCL28 CCL3 CCL3L3 CCL4 CCL5 CCL7 CCL8 CD14 CD24 CD40LG CD55 CD70 CFH CLCF1 CLEC11A COL18A1 COL6A2 COL6A3 COL9A2 CSF1 CSF2 CXCL1 CXCL10 CXCL11 CXCL13 CXCL16 CXCL2 CXCL3 CXCL5 CXCL9 DEFB1 DUSP18 EBI3 EFNA4 EFNB1 EREG F13A1 F8 FARP2 FASLG FGF7 FIRRM FLT3LG FN1 GAS6 GDF11 GHRL GNAI2 GNAS GPI GSTP1 GZMB HBEGF HEBP1 HLA-A HLA-B HLA-C HLA-E HLA-G HMGB1 HP HRAS HSP90AA1 HSP90B1 HSPA1A ICAM1 ICAM2 ICAM3 ICAM4 IFNG IGFBP4 IL10 IL15 IL16 IL17A IL18 IL1A IL1B IL1RN IL22 IL23A IL6 IL7 INHBA ITGB3BP LCN2 LGALS3BP LIN7C LPL LRPAP1 LTA LTB LTBP3 LY6G5C LY86 LYPD3 LYZ MFGE8 MFNG MMP1 MMP12 MMP7 MMP9 NAMPT NCAM1 NMB NPW NRG1 NUCB2 OLFM2 OSM P4HB PDAP1 PDGFD PF4 PI3 PIGF PKM PLAT PLAU PLTP PNOC POMC PON2 PPBP PROK2 PRSS23 PSAP PSEN1 PTDSS1 PTGS2 PTMA QDPR RLN2 RNASE2 RPS19 RTN4 S100A8 S100A9 SCGB3A1 SCT SELPLG SEMA4A SEMA4B SEMA4C SEMA4D SEMA4F SEMA7A SERPINA1 SERPINE2 SERPING1 SPINT1 SPON2 SPP1 SYTL3 TCN2 TCTN1 TGFB1 TGM2 THBS1 TIMP1 TIMP2 TNF TNFSF10 TNFSF12 TNFSF13B TNFSF14 TNFSF4 TNFSF8 UBA52 UTS2 VASP VCAM1 VCAN VEGFA VEGFB VIM XCL1 XCL2 YARS1 ZG16B ZP3

Column: 41467_2021_23355_MOESM7_ESM.xlsx-Figure_3b-Unnamed_3
Genes (10): ALOX5AP CALM2 CALM3 GSTP1 HMGB1 LTB LY86 PKM PTMA SEMA4A

Column: 41467_2021_23355_MOESM7_ESM.xlsx-Figure_3c-Unnamed_3
Genes (10): CCL3 CCL4 CCL5 GZMB HSP90AA1 HSPA1A LYZ S100A8 S100A9 VIM

Column: 41467_2021_23355_MOESM7_ESM.xlsx-Figure_3d-Unnamed_2
Genes (270): ABCA1 ACVR1 ACVR1B ACVR2A ADCY7 ADIPOR1 ADIPOR2 ADRB2 ALOX5 AMFR APLP2 ASGR1 ASGR2 ATP1A3 ATP6AP2 ATRN AXL BEX3 BMPR2 C3AR1 C5AR1 C5AR2 CANX CATSPER1 CCR1 CCR10 CCR2 CCR4 CCR5 CCR6 CCR7 CCRL2 CD109 CD151 CD177 CD180 CD19 CD1A CD1B CD247 CD27 CD28 CD36 CD3D CD3G CD4 CD40 CD44 CD46 CD47 CD48 CD5 CD53 CD63 CD72 CD74 CD79A CD81 CD82 CD9 CD93 CLEC10A CLEC2B CMKLR1 CR1 CSF1R CSF2RA CSF2RB CSF3R CX3CR1 CXCR3 CXCR4 CXCR5 CXCR6 DPP4 DYSF ENG EPHA1 EPHA4 EPHB6 EPOR ERAP1 ERBB2 ERG28 F11R F2R F3 FAS FCER1A FCGR1A FGFR1 FLT1 FLT3 FPR1 FPR2 FPR3 FXYD6 FZD1 FZD3 HLA-F HMMR HRH2 IFITM1 IFNAR1 IFNAR2 IFNGR1 IFNGR2 IGF2R IGFLR1 IL10RA IL10RB IL11RA IL12RB1 IL12RB2 IL13RA1 IL15RA IL17RA IL17RC IL18R1 IL18RAP IL1R1 IL1R2 IL1RAP IL21R IL27RA IL2RA IL2RB IL2RG IL3RA IL4R IL6R IL6ST IL7R INSR ITGA1 ITGA4 ITGA5 ITGA6 ITGAE ITGAL ITGAM ITGAV ITGAX ITGB1 ITGB2 ITGB7 JMJD6 KCNA3 KCNN4 KCNQ1 KIDINS220 KIR2DL1 KIR2DL3 KIR2DL4 KIR3DL1 KIR3DL2 KLRC1 KLRC2 KLRD1 KLRG1 KLRK1 KREMEN1 LAMP1 LDLR LILRB1 LILRB2 LMBR1L LPAR2 LRP1 LRP8 LSR LTBR LY96 MAGED1 MARCO MERTK MGRN1 NCR3 NCSTN NECTIN2 NECTIN3 NOTCH1 NOTCH2 NOTCH4 NPTN NRP1 NRP2 NT5E OCLN OGFR OLR1 OPRM1 ORAI2 P2RX7 P2RY14 PDE1B PECAM1 PGAP6 PGRMC1 PLAUR PLD2 PLGRKT PLXNA3 PLXNB2 PLXNC1 PLXND1 PROCR PTCH1 PTCH2 PTGDR PTGIR PTPRA PTPRS RAMP1 RPSA RYK S1PR1 S1PR3 S1PR4 S1PR5 SCARB1 SCARF1 SDC2 SDC3 SDC4 SELL SIRPA SIRPB1 SIRPG SLC16A4 SLC37A1 SLC40A1 SORL1 SORT1 SSTR2 ST14 TFRC TGFBR1 TGFBR2 TGFBR3 THBD TLR1 TLR2 TLR4 TLR5 TLR6 TLR7 TMEM222 TMEM67 TNFRSF10A TNFRSF10B TNFRSF12A TNFRSF13B TNFRSF13C TNFRSF14 TNFRSF17 TNFRSF18 TNFRSF1A TNFRSF1B TNFRSF21 TNFRSF25 TNFRSF4 TNFRSF8 TNFRSF9 TRAF2 TRAF3 TREM2 TYROBP VIPR1 VIPR2

Column: 41467_2021_23355_MOESM7_ESM.xlsx-Figure_3e-Unnamed_3
Genes (10): CD19 CD40 CD53 CD72 CD74 CD79A CD81 CXCR4 ITGB2 TNFRSF13C

Column: 41467_2021_23355_MOESM7_ESM.xlsx-Figure_3f-Unnamed_3
Genes (10): CD48 CD63 HLA-F IFITM1 ITGB1 LY96 PLAUR TNFRSF13B TNFRSF18 TYROBP

Column: 41467_2021_23355_MOESM4_ESM.xlsx-Top_200_DEGs_B_cells-Gene
Caption: respective clusters in the analysis of B cells and CD4+ Tconv alone (Supplementary Data **2**)  Supplementary Data 2
Genes (1358): AAK1 ABCB4 ABRACL ACADM ACAP1 ACP5 ACTB ACTG1 ACTN1 ACTR3 ACY3 ADA ADAM28 ADAR ADD1 ADGRE5 ADK ADTRP AFF3 AFF4 AHNAK AHSA1 AICDA AIDA AIF1 AIM2 AKAP13 ALDH2 ALDOA ALG5 ALOX5 ALOX5AP ANAPC11 ANKRD28 ANP32B ANP32E ANXA1 ANXA11 ANXA2 ANXA5 ANXA6 AP1B1 APBA2 APLP2 APOBEC3C APOBEC3G APOL6 APPL1 AQP3 AREG ARF4 ARHGAP15 ARHGAP24 ARHGDIB ARHGEF1 ARID5A ARID5B ARL4A ARL4C ARL6IP1 ARL6IP5 ARMH1 ARPC1B ARPC2 ARPC3 ARPC4 ARPC5 ARSA ASCL2 ASF1B ATF4 ATP1B3 ATP2B1 ATP5F1B ATP5IF1 ATP5MC3 ATP5MF ATP5MG ATP5PF ATP6V0E1 AURKB B2M BACH2 BAG3 BANK1 BASP1 BATF BBLN BCAS4 BCL11A BCL2A1 BCL7A BEX3 BHLHE40 BHLHE41 BIK BIN2 BIRC3 BIRC5 BLCAP BLK BLNK BLOC1S2 BPNT1 BRK1 BSG BST2 BTG1 BTG2 BTG3 BTK BTLA BTN2A2 C12orf75 C1orf162 C1orf56 CACYBP CADM1 CALHM6 CALM1 CALM2 CALM3 CALR CALU CAMK1 CAMK2D CAMK4 CAP1 CAPG CAPN2 CAPZA1 CARD16 CARHSP1 CASP1 CASP8 CBX3 CCDC144A CCDC191 CCDC32 CCDC50 CCDC69 CCDC88A CCL20 CCL3 CCL3L3 CCL4 CCL4L2 CCL5 CCM2 CCNA2 CCNB1 CCNB2 CCNG2 CCNH CCNL1 CCPG1 CCR10 CCR6 CCR7 CD164 CD180 CD19 CD1C CD2 CD200 CD22 CD24 CD247 CD27 CD28 CD37 CD38 CD3D CD3E CD3G CD4 CD40 CD40LG CD44 CD5 CD52 CD53 CD55 CD59 CD6 CD63 CD69 CD7 CD72 CD74 CD79A CD79B CD81 CD82 CD83 CD84 CD86 CD9 CD96 CD99 CDC20 CDC25B CDC42EP3 CDCA3 CDCA7 CDCA7L CDK1 CDK2AP2 CDKN1A CDKN1B CDKN3 CDT1 CEBPB CENPF CENPM CENPU CENPW CEPT1 CFAP251 CFL1 CFLAR CGAS CH25H CHCHD10 CHD9 CHI3L2 CHMP5 CHORDC1 CHPF CHPT1 CHST12 CHST2 CIAO2A CIRBP CITED2 CKLF CKS1B CKS2 CLDND1 CLEC2D CLIC1 CLK1 CLMB CLPTM1L CMPK2 CMTM3 CMTM6 CMTM7 CMTM8 CNP CNPY3 CNR2 COBLL1 COCH COL19A1 COPE CORO1A CORO1B COTL1 COX17 COX5A COX6A1 COX8A COXFA4L3 CPEB4 CPM CPNE5 CR1 CR2 CREB3L2 CRELD2 CREM CRIP1 CSK CSRNP1 CST3 CST7 CSTB CTLA4 CTSA CTSB CTSC CTSD CTSH CTSS CTSZ CUL9 CXCL1 CXCL13 CXCL8 CXCR3 CXCR4 CXCR5 CXCR6 CXXC5 CYB561A3 CYBA CYBB CYCS CYLD CYTIP DAAM1 DAPP1 DBI DBNL DCK DDAH2 DDIT3 DDIT4 DDOST DDX24 DDX39A DDX3X DDX5 DDX60 DDX60L DEDD2 DEF8 DEK DENND2D DERL1 DERL3 DGKD DHFR DHRS7 DHRS9 DNAJA1 DNAJA4 DNAJB1 DNAJB11 DNAJB4 DNAJB6 DNAJB9 DNAJC1 DNAJC10 DNAJC3 DNAJC4 DNMT1 DNPH1 DOK2 DRAM2 DRAP1 DSTN DUSP1 DUSP10 DUSP2 DUSP4 DUT DYNLL1 DYNLT1 EAF2 EEF1A1 EEF1B2 EGR1 EID1 EIF1 EIF1AY EIF2AK2 EIF3E EIF4B ELF1 ELL2 ELOB EML4 EMP3 ENO1 ENTPD1 EPHX2 EPSTI1 ERGIC1 ERH ERLEC1 ERP44 ETS1 EVI2A EVI2B EVL EZR FABP5 FADS3 FAM177A1 FAM177B FAM3C FAM43A FANK1 FAS FAU FBLN7 FCER1G FCER2 FCGR2B FCMR FCRL1 FCRL2 FCRL5 FCRLA FDFT1 FEN1 FERMT3 FGD2 FGR FHIT FKBP11 FKBP2 FKBP4 FKBP5 FLNA FLT3LG FMNL1 FNDC3B FNIP1 FOS FOSB FOXP1 FOXP3 FTH1 FTL FXYD5 FYB1 FYN G0S2 GABPB1 GADD45B GADD45G GALM GAPDH GAPT GAS6 GATA3 GBP1 GBP2 GBP4 GBP5 GCA GCHFR GCSAM GDI2 GGA2 GIMAP1 GIMAP2 GIMAP4 GIMAP7 GINS2 GLRX GMDS GMFG GMPPB GNG4 GNG7 GNLY GPBP1 GPR155 GPR160 GPR171 GPR18 GPR183 GPR34 GPR82 GPX1 GRB2 GRHPR GRN GSDMD GSTK1 GSTP1 GTF3A GTSE1 GUCD1 GZMA GZMB GZMH GZMK GZMM H1-2 H2AC6 H2AX H2AZ1 H2AZ2 H3-3A H3-3B H4C3 HAPLN3 HBB HCST HDAC1 HDLBP HELZ2 HERC5 HERC6 HERPUD1 HHEX HIF1A HINT1 HIP1R HLA-A HLA-B HLA-C HLA-DMA HLA-DMB HLA-DOA HLA-DOB HLA-DPA1 HLA-DPB1 HLA-DQA1 HLA-DQA2 HLA-DQB1 HLA-DRA HLA-DRB1 HLA-DRB5 HLA-E HM13 HMCES HMGA1 HMGB1 HMGB2 HMGB3 HMGN1 HMGN2 HMMR HNRNPA2B1 HNRNPA3 HNRNPAB HNRNPD HNRNPM HNRNPUL1 HOPX HOXB2 HPGD HS3ST3B1 HSBP1 HSH2D HSP90AA1 HSP90AB1 HSP90B1 HSPA13 HSPA1A HSPA1B HSPA4 HSPA5 HSPA6 HSPA8 HSPB1 HSPD1 HSPE1 HSPH1 HTR3A HVCN1 ICA1 ICA1L ICOS ID2 ID3 IDI1 IDS IER2 IER5 IFI16 IFI27 IFI30 IFI35 IFI44 IFI44L IFI6 IFIT1 IFIT2 IFIT3 IFIT5 IFITM1 IFITM2 IFITM3 IFNAR2 IFNGR1 IFNGR2 IFRD1 IFT57 IGFBP4 IGL IGLL1 IGLL5 IKZF3 IL10RA IL16 IL1B IL2RA IL2RB IL2RG IL32 IL4R IL6 IL6R IL6ST IL7R INKA1 INPP5D IQGAP1 IQGAP2 IRAG2 IRF1 IRF2 IRF2BP2 IRF7 IRF8 IRF9 ISCU ISG15 ISG20 ITGAE ITGAL ITGB1 ITGB2 ITM2A ITM2B ITM2C ITSN2 JAKMIP1 JAML JCHAIN JPT1 JSRP1 JUN JUNB JUND KDELR1 KDELR2 KDM4B KIF22 KLF2 KLF3 KLF6 KLHL6 KLRB1 KPNA2 KRTCAP2 KYNU LAG3 LAIR1 LAIR2 LAMP1 LAMP3 LAMTOR5 LAP3 LAPTM5 LAT LAT2 LAYN LBH LBR LCK LCP1 LCP2 LDHA LDHB LDLRAP1 LEF1 LEPROTL1 LGALS1 LGALS3 LGALS3BP LGALS9 LGMN LIMD2 LIMS1 LMAN1 LMAN2 LMNA LMNB1 LMO2 LNPEP LPAR6 LPP LSM10 LSM14A LSM3 LSM5 LSM7 LSP1 LST1 LTA4H LTB LY6E LY86 LY96 LYL1 LYN LYPLA1 LYPLAL1 LYST LYZ MACROH2A1 MAD2L1 MAF MAGEH1 MAL MANF MAP1LC3B MAP3K8 MARCKS MARCKSL1 MBD4 MCL1 MCM3 MCM5 MCM7 MDM4 MEF2C MEI1 METAP2 METTL8 MGAT4A MICAL3 MKI67 MLEC MNDA MOB1A MRPL18 MRPL44 MRPL51 MS4A1 MS4A7 MT-ATP6 MT-CO1 MT-CO2 MT-CO3 MT-ND1 MT-ND2 MT-ND3 MT-ND4 MT-ND4L MT1X MT2A MTMR14 MTPN MTSS1 MX1 MX2 MYADM MYBL2 MYC MYDGF MYH9 MYL12A MYL6 MYLIP MYO1F MYO1G MZB1 N4BP2L1 N4BP2L2 NABP1 NACA NACA2 NAMPT NANS NAP1L4 NAPA NASP NBEAL1 NCF1 NCF4 NCOA3 NCOR2 NCR3 NDFIP1 NDUFA13 NDUFB1 NDUFB2 NDUFV2 NEIL1 NEU1 NFATC1 NFKBIA NFKBID NFKBIE NFKBIZ NHSL2 NIBAN1 NIBAN3 NINJ2 NKG7 NMB NMI NMT2 NOP10 NOP53 NOSIP NPC2 NPDC1 NPM1 NR3C1 NR4A2 NRBP1 NT5C NT5C3A NUAK2 NUCB2 NUCKS1 NUF2 NUSAP1 OAS1 OAS2 OAS3 OASL OAZ1 OCIAD2 ODC1 ODF2L OGG1 OPN3 OPTN ORAI2 OSTC OXNAD1 P2RX5 P4HB PAG1 PARK7 PARP1 PARP10 PARP12 PARP14 PARP9 PARVG PASK PAX5 PBXIP1 PCLAF PCNA PCSK7 PDCD1 PDE4D PDIA4 PDIA6 PDLIM1 PDXK PEBP1 PECAM1 PFN1 PGAM1 PGAP1 PGM2L1 PHACTR1 PHACTR2 PHF11 PHLDA1 PIK3AP1 PIK3IP1 PIK3R1 PIM1 PIM2 PKIG PKM PLAAT4 PLAC8 PLAUR PLCG2 PLD4 PLEK PLEKHA2 PLEKHF2 PLEKHO1 PLIN2 PLK1 PLK3 PLP2 PLPP5 PLSCR1 PMAIP1 PNN PNOC PNPT1 PNRC1 POLD4 POMP POU2AF1 POU2F2 PPIA PPIB PPM1G PPM1K PPP1CA PPP1CB PPP1CC PPP1R15A PPP1R18 PPP1R2 PPP2R5C PPP3CA PRDM1 PRDM2 PRDX1 PRDX2 PRDX3 PRDX4 PRDX6 PRF1 PRKCA PRKCB PRKCH PRMT2 PRPSAP2 PSAP PSIP1 PSMA4 PSMB8 PSMB9 PSME2 PTGER2 PTGER4 PTGES3 PTMA PTPN1 PTPN18 PTPN2 PTPN6 PTPN7 PTPRC PTTG1 PVALB PXK PYCARD PYHIN1 QRSL1 RAB11FIP1 RAB27A RAB31 RABAC1 RABEP2 RABGAP1L RAC2 RAD21 RALGPS2 RAN RANBP1 RAP1A RASGRP1 RASGRP2 RASGRP3 RB1 RBBP4 RBBP7 RBCK1 RBIS RBM6 RBPJ RBX1 RCAN3 RCSD1 REEP5 REL RESF1 RFC1 RFTN1 RGCC RGL4 RGS1 RGS10 RGS13 RGS19 RGS2 RHBDD2 RHBDF2 RHOA RHOB RHOC RHOG RHOH RILPL2 RIPOR2 RMI2 RNASE6 RNASET2 RNF125 RNF149 RNF19A RNF213 RNPEPL1 RORA RPA3 RPL10 RPL10A RPL11 RPL13 RPL14 RPL15 RPL17 RPL18A RPL19 RPL21 RPL22 RPL22L1 RPL24 RPL27 RPL28 RPL3 RPL30 RPL31 RPL32 RPL34 RPL35A RPL36 RPL36A RPL38 RPL39 RPL4 RPL5 RPL7 RPL8 RPL9 RPLP2 RPN1 RPN2 RPRD1B RPS10 RPS11 RPS12 RPS13 RPS14 RPS15A RPS16 RPS20 RPS23 RPS25 RPS26 RPS27 RPS27A RPS27L RPS28 RPS29 RPS3 RPS3A RPS4X RPS4Y1 RPS5 RPS6 RPS9 RRAS2 RRBP1 RRM1 RRM2 RSAD2 RTKN2 RTP4 RUBCNL RUNX3 S100A10 S100A11 S100A4 S100A6 S100A8 S100A9 S1PR2 S1PR4 SAMD9 SAMD9L SAMHD1 SAMSN1 SAR1B SARAF SARDH SAT1 SATB1 SBDS SCGB3A1 SCIMP SCPEP1 SDF2L1 SEC11A SEC11C SEC14L1 SEC61A1 SEC61B SEC61G SEC62 SEL1L SEL1L3 SELENOH SELENOK SELENOM SELENOS SELENOT SELENOW SELL SELPLG SEMA4A SEMA7A SERF2 SERINC5 SERPINA9 SERPINH1 SERTAD1 SESN1 SH2B2 SH2D1A SH2D2A SH3BGRL3 SH3BP5 SH3KBP1 SH3YL1 SHFL SIAH2 SIL1 SIPA1 SIRAL2 SIRPG SIT1 SKAP1 SKAP2 SKIL SKP1 SLA SLAMF7 SLBP SLC1A5 SLC25A3 SLC25A5 SLC2A3 SLC35B1 SLC38A2 SLC3A2 SLC50A1 SLC9A9 SLFN5 SMAP2 SMARCB1 SMC2 SMC4 SMC6 SMCHD1 SMCO4 SMIM14 SNAP23 SNRNP25 SNRPB SNRPD1 SNRPG SNX10 SNX2 SNX22 SNX29 SNX3 SNX5 SNX6 SOCS1 SOCS3 SOD1 SOD2 SORL1 SP100 SP110 SP140 SPATS2 SPATS2L SPCS1 SPCS2 SPCS3 SPI1 SPIB SPOCK2 SPP1 SQOR SQSTM1 SRGN SRM SRPRB SRSF2 SRSF3 SRSF7 SRSF9 SSPN SSR3 SSR4 ST8SIA1 STAG3 STAM STAP1 STAT1 STAT3 STAT4 STING1 STK17A STK4 STMN1 STMN3 STRADB STRBP STX7 SUB1 SUGCT SUSD3 SWAP70 SYK SYNE2 SYNGR2 SYPL1 SYTL3 SYVN1 TACC3 TAF1D TAF7 TAGAP TAGLN2 TAP1 TAPBP TBC1D10C TBC1D4 TC2N TCEA1 TCF4 TCF7 TCL1A TCOF1 TCP1 TECR TENT5A TENT5C TESC TEX9 TFDP1 TFEB THADA THEM4 THEMIS2 TIGIT TIMP1 TIPIN TK1 TKT TLE1 TLE3 TLE5 TLK1 TLR10 TMBIM6 TMCO1 TMED10 TMED2 TMED9 TMEM107 TMEM109 TMEM123 TMEM154 TMEM156 TMEM208 TMEM258 TMEM273 TMEM50A TMEM59 TMIGD2 TMPO TMSB10 TMSB4X TNFAIP3 TNFRSF13B TNFRSF13C TNFRSF17 TNFRSF18 TNFRSF1B TNFRSF25 TNFRSF4 TNFSF10 TNFSF13B TOB1 TOMM7 TOP1 TOP2A TOX TOX2 TPD52 TPI1 TPR TPT1 TPX2 TRABD2A TRADD TRAF3IP3 TRAM1 TRAT1 TRIB1 TRIM22 TRIM38 TSC22D3 TSHZ2 TSPAN13 TSPAN3 TSPO TSPYL2 TTC14 TTC39C TUBA1A TUBA1B TUBA1C TUBB TUBB4B TXK TXN TXNDC11 TXNDC15 TXNIP TYMP TYMS TYROBP UBB UBC UBE2B UBE2C UBE2E3 UBE2J1 UBE2L6 UBE2N UBE2S UBL3 UBL5 UCP2 UFM1 UGP2 UNC93B1 UQCR11 UQCRB UQCRC2 UQCRH USP15 USP18 VAMP5 VASP VIM VMP1 VNN2 VOPP1 VPREB3 VSIR WARS1 WASHC4 WDR83OS WSB1 XAF1 XBP1 YBX1 YBX3 YPEL5 YWHAB YWHAE YWHAH YWHAQ ZAP70 ZBP1 ZCCHC7 ZEB2 ZFAND2A ZFAND6 ZFP36 ZFP36L1 ZFP36L2 ZNF331 ZNF581 ZNF791 ZNF90 ZNRF1 ZWINT
